Paper: PMC12331989
Gene lists read by software from the paper's tables and supplementary files (Rummagene). Names were converted to human gene symbols, whatever the organism studied; row order is not kept.

Column: 41598_2025_12592_MOESM1_ESM.docx-3-Gene
Genes (22): ATF5, CATSPERQ, DAZAP1, ELK1, ERLIN2, EXD3, FAM199X, FAM50B, FLNA, GLB1L, GNAS, GRB10, HSPA12B, MEST, PDLIM4, PLAGL1, RPN1, SEMA5B, SMARCA1, SVOPL, TMEM255A, TTYH1

Column: 41598_2025_12592_MOESM1_ESM.docx-4-Gene
Genes (23): ATP6AP1, DCBLD1, ELK1, EP400, ERLIN2, EXD3, FAM50B, FLT3LG, GFPT2, GLB1L, GLI4, GRB10, HSPA12B, MEST, NTNG1, PDXDC1, PLAGL1, PLEKHH3, PTPRS, SLC9A7, SVOPL, TTC28, ZNF608
